Paper: PMC10549996
Gene lists read by software from the paper's tables and supplementary files (Rummagene). Names were converted to human gene symbols, whatever the organism studied; row order is not kept.

Column: Table1.DOCX-0-Gene
Caption: Click here for additional data file
Genes (6): FGF2, GAPDH, HGF, IGF1, PDGFA, VEGFA

Column: Table1.DOCX-1-Gene
Caption: Click here for additional data file
Genes (6): ACAN, FABP4, GAPDH, LPL, PPARG, RUNX2
